Paper: PMC11122349
Source: Rummagene, which extracts columns of genes from supplementary tables. Genes are given as human symbols even where the study used another organism, and not in the table's order.

Column: jpm-14-00484.nxml-Table_1-Gene
Genes (9): AREG, ATM, CDK1, KDR, PRKCE, RAD51, TANC1, TGFB1, XRCC4

Column: jpm-14-00484.nxml-Table_2-Gene; jpm-14-00484.nxml-Table_4-GENE
Genes (8): AREG, ATM, KDR, PRKCE, RAD51, TANC1, TGFB1, XRCC4
